Paper: PMC11713744
Source: Rummagene, which extracts columns of genes from supplementary tables. Genes are given as human symbols even where the study used another organism, and not in the table's order.

Column: mmc1.docx-2-Gene
Genes (42): ASXL1, ATM, BCOR, BCORL1, BRAF, BRCC3, CBL, CSF1R, DNMT3A, EZH2, FLT3, GNAS, GNB1, IDH1, IDH2, JAK2, KDM6A, KIT, KRAS, MPL, MYD88, NPM1, NRAS, PHF6, PIGA, PPM1D, PRPF40B, RAD21, RUNX1, SF1, SF3A1, SF3B1, SMC1A, SMC3, SRSF2, STAG2, STAT3, TET2, TP53, U2AF1, U2AF2, ZRSR2
